Source: Rummagene, which extracts columns of genes from supplementary tables. Genes are given as human symbols even where the study used another organism, and not in the table's order.

Genes (6): CD82, CRYBG1, DENND2B, MMP11, SDCBP, ST7
Column: v1.xml-Table_2-Unnamed_0; v1.xml-Table_3-NO; v1.xml-Table_4-NO; v1.xml-Table_5-NO; v1.xml-Table_6-Sample

Paper: PMC13566274
